Paper: PMC13740641
Gene lists read by software from the paper's tables and supplementary files (Rummagene). Names were converted to human gene symbols, whatever the organism studied; row order is not kept.

Column: v1.xml-Table_5-Gene
Genes (5): ACADVL, GPD2, ETFB, ATP5IF1, CYLC1
